Gene lists read by software from the paper's tables and supplementary files (Rummagene). Names were converted to human gene symbols, whatever the organism studied; row order is not kept.

Genes (160): COL5A2, ACTB, ATP5F1A, P4HB, HSPG2, TCP1, C1R, FBLN1, VTN, PCOLCE, COL3A1, FBN1, PZP, KRT6A, SERPINE1, HBA1, HSP90AB1, EDIL3, CCN2, LAMC1, SERPING1, SULF1, LAMP2, SERPINE2, CCT3, B4GALT1, THY1, CD44, FN1, MFGE8, CCT6A, KRT10, COL6A2, IGFBP7, ANXA1, KRT9, SLC3A2, COL12A1, A1BG, DCN, ENO1, CCT8, EFEMP2, AEBP1, SDCBP, SVEP1, COL1A1, MFAP4, TGFBI, FBN2, THBS3, TIMP1, TUBA1C, NID2, COL1A2, TPI1, TIMP2, FBLN5, SOD3, A2M, HNRNPK, CLSTN2, LDHA, FLNA, VIM, COL5A1, COL15A1, COL6A1, MSN, SERPINC1, RPLP0, EFEMP1, GSN, ITIH2, KRT2, SPARC, LOX, PRDX1, C1S, PGK1, TNC, ACTN1, PXDN, CLEC11A, LGALS1, SERPINH1, PRDX6, THBS1, PAPPA, COL4A1, CCDC80, PTX3, LOXL2, COL6A3, PGAM2, THBS2, WNT5A, HAPLN1, ITIH4, MRC2, KRT78, QSOX1, ANGPTL2, ARPC4, GAPDH, AHCY, CCT4, PKM, KRT16, LTBP2, EEF2, HSP90AA1, AFP, KRT14, MXRA5, ALDOA, LGALS3BP, LUM, AGRN, ANXA2, POSTN, SERPINF1, LAMB1, COL4A2, ANXA5, GAS6, AHSG, EEF1G, COL11A1, HTRA1, TUBB, RPSA, H4C1, EIF4A1, C3, KRT5, EMILIN1, PDGFRB, PLOD1, SSC5D, MYH9, HSPA8, F2, C4A, ALB, PAMR1, LRP1, BGN, KRT1, NID1, COL16A1, MMP2, PRSS23, VCP, LTF, IGFBP3, ITGBL1, HAPLN3, G6PD, HSPA9
Column: mmc4.xlsx-AF-MSC-EXOvsAF-MSC-CM-Table_S5_Related_to_Figures_4_and_6A
Caption: proteins (18.2%) in common, including MFGE-8 (Figures S4B, S4Ci, and S4Cii, Tables S2 and **S5**)  Table S5. Comparison of proteins present in EXO versus CM derived from AF-MSCs, HPL cells, related to Figures 4 and 6A

Genes (157): IGFBP5, HNRNPK, EDIL3, EIF4A1, CCT6A, B4GALT1, LOXL2, SULF1, SLC3A2, EEF2, MRC2, P4HB, PGAM2, CCT4, LOX, CD44, BGN, COL6A3, C1S, PRDX1, KRT16, TGFBI, ACTB, KRT6A, A2M, TCP1, PCOLCE, COL16A1, QSOX1, PRDX6, SPARC, TIMP2, COL6A1, GAPDH, COL11A1, VTN, HAPLN1, FBN2, COL6A2, COL12A1, TIMP1, CCT3, KRT2, COL5A1, NID1, LTBP2, PRSS23, PAMR1, CCT8, COL1A2, WNT5A, DCN, TNC, ITIH2, RPLP0, SERPINH1, HSPG2, KRT14, HSP90AA1, AGRN, SERPINE2, LDHA, CD63, EMILIN1, CCN2, FLNA, IGFBP3, SERPINC1, THBS1, HAPLN3, PTX3, LUM, LTF, MFAP4, HBA1, C1R, MMP2, PGK1, ANXA5, HSP90AB1, PKM, VIM, GSN, ALB, KRT5, ENO1, ARPC4, KRT9, MSN, COL4A1, DPT, ANXA1, LRP1, THY1, GAS6, SERPING1, HSPA9, TPI1, C3, PXDN, KRT10, TUBA1C, SERPINF1, PLOD1, LAMB1, THBS2, MYH9, FBLN5, ITGBL1, SOD3, COL3A1, CLEC11A, LGALS3BP, COL15A1, COL1A1, ATP5F1A, COL4A2, FBLN1, EFEMP2, SERPINE1, ANXA2, POSTN, THBS3, H4C1, COL5A2, ALDOA, PAPPA, PDGFRB, AHCY, TUBB, EFEMP1, LAMC1, CLSTN2, LAMP2, KRT1, AEBP1, G6PD, FN1, MFGE8, SDCBP, LGALS1, IGFBP7, PZP, MXRA5, HTRA1, VCP, EEF1G, NID2, KRT78, RPSA, SSC5D, ACTN1, SVEP1, FBN1, HSPA8, LAMA1, CCDC80
Column: mmc4.xlsx-HPL-EXO_vs_HPL-CM-PROTEIN_NAME

Genes (251): THBS3, APOB, MYOF, ANXA2, BRD9, RACK1, EEF1G, RAN, EMILIN1, RPS20, AEBP1, MYH9, SERPINF1, HSPA8, LAMA4, CD44, XPNPEP3, AHCY, KRT6A, LGALS3BP, AP4M1, PIK3C3, IGSF8, IGFBP3, QSOX1, LAMA1, KRT74, VTN, SRCAP, RTN4, VCP, ACTN1, SULF2, C5, SERPINH1, GAPDH, COL1A1, DPT, WDR33, RUVBL2, TGFBI, SLC3A2, HAPLN3, CCT4, ANXA1, A2M, HSP90AA1, MFAP4, EDIL3, C1S, COL6A2, PCOLCE, KRT14, COL3A1, THBS1, C3, COL4A1, HSP90AB1, NKX2-2, ZBTB18, COL4A2, ARPC4, SERPING1, LAMB2, CLSTN2, LOXL2, APOE, PSMD2, COL5A1, RPSA, SERPIND1, PATJ, COL5A2, DIRAS2, COL6A3, COMP, EIF4A1, IGFBP7, PTGFRN, GNAT1, C1R, LTBP2, KRT12, EFEMP1, AFP, B4GALT5, DMAP1, LUM, ITIH3, GTF2E1, LAMA5, HNRNPK, PRSS23, SOD3, ANXA6, HTRA1, NID2, LAMC1, TTYH3, AHSG, LDHA, SULF1, CLTC, SPARC, WNT5A, CCDC80, CD59, PKM, SERPINE2, H2AZ1, GSN, LAMP2, IGFBP5, LRP1, SVEP1, TCP1, TIMP2, TNC, H3-5, CD9, SDCBP, MFGE8, GC, ALDOA, APOM, RPS15A, ANGPTL2, PAPPA, HAPLN1, FBLN5, WNT7B, ANXA5, ITIH4, GAS6, ITIH2, THY1, ACTB, RPLP0, P4HB, COL16A1, HBA1, HMCN1, UBC, CD81, FN1, PTX3, RRAS2, C22orf31, SLC4A4, TIMP1, HBD, EEF1A1, COL1A2, DLST, TUBA1C, TUBB, COL6A1, LGALS1, ASS1, PRDX6, KRT10, FLNA, KRT5, FGB, FBN2, EEF2, PRRT3, ANKHD1, HSPA9, FBN1, SPATA2, G6PD, TINAGL1, PZP, VIM, SREBF2, CCT3, F2, H2AC12, KRT1, MMP2, PGAM2, KRT2, SERPINF2, PAMR1, LTF, YWHAQ, EFEMP2, CCT8, POSTN, PDGFRB, F5, COL12A1, SERPINC1, PRDX1, KRT9, HSPG2, RPS16, TUBB4A, B4GALT1, RAP1B, COL15A1, FAP, GNB3, PXDN, C9, MRC2, H4C1, NUP160, CLEC11A, AGRN, TRIM69, CCT6A, LOX, ATP5F1A, LAMB1, RPS3, HSPA2, MIF, PGK1, PLOD1, RPS18, KRT78, ACO1, PDCD6IP, ENO1, CD63, FBLN1, C4A, TPI1, DCN, ALB, ITGBL1, THBS2, BGN, A1BG, SSC5D, TENM4, CCN2, RAB10, RHEB, COL11A1, KRT16, MSN, OLIG3, NID1, LAMA2, H2BC12, MXRA5, SERPINE1, ELFN2
Column: mmc3.xlsx-Protein_list-Unnamed_2
Caption: made: AF-MSC-EXO versus HL-EXO, HPL-EXO versus HL-EXO, and AF-MSC-EXO versus HPL-EXO (Figure S3 and **Table S4**)  Table S4. Statistical and bioinformatics analyses of proteins present in EXO derived from AF-MSCs, HPL, and HL cells, related to Figure 3

Genes (253): SPATA2, LTBP2, MYOF, P4HB, APOM, H4C1, TINAGL1, HSP90AB1, FLNA, TIMP1, ITIH3, COL11A1, RAB10, LAMA5, ATP5F1A, APOE, ANXA1, ACTB, TGFBI, PRDX6, ITIH4, SERPINE2, H2BC12, MSN, PDCD6IP, PTGFRN, THY1, KRT16, NKX2-2, DCN, RAN, CLTC, EEF1A1, SERPINF1, FAP, SSC5D, HMCN1, DMAP1, PRSS23, COL6A1, RHEB, RACK1, RAP1B, ITIH2, ACTN1, TRIM69, PAPPA, RPLP0, CCN2, AEBP1, NID1, HSPA9, ALB, C22orf31, AHSG, PATJ, THBS1, GAPDH, DPT, COL5A2, TIMP2, COL5A1, COL16A1, PTX3, MIF, LOX, KRT12, POSTN, QSOX1, WDR33, GNAT1, SDCBP, PIK3C3, C9, LGALS3BP, A2M, LRP1, TUBB4A, COL15A1, PSMD2, FGB, RPS3, EIF4A1, COL4A1, OLIG3, HSP90AA1, HTRA1, CD63, PKM, TCP1, LAMB1, SVEP1, CD44, FBN2, B4GALT1, IGSF8, TUBA1C, COL3A1, LOXL2, APOB, EDIL3, C3, SULF1, KRT5, NT5E, COL6A3, BRD9, UBC, A1BG, RPS15A, ENO1, EFEMP2, H3-5, PDGFRB, LAMA1, C1S, IGFBP5, ANGPTL2, WNT5A, KRT6A, GNB3, GAS6, KRT10, RPSA, NID2, RPS16, FBLN5, SERPINF2, RUVBL2, KRT74, AP4M1, C1R, BGN, COMP, SERPINH1, CD59, COL4A2, KRT9, SLC4A4, LAMC1, SERPING1, ANXA6, CCDC80, YWHAQ, CD81, TNC, LAMA4, EEF2, PGAM2, EEF1G, HSPA2, ARPC4, RPS18, GSN, TENM4, SRCAP, SREBF2, LTF, PAMR1, PLOD1, AFP, LAMP2, ANXA5, CCT3, CLSTN2, C4A, DIRAS2, CCT4, FBLN1, PZP, CCT8, XPNPEP3, H2AC12, ANXA2, FN1, F2, CCT6A, AGRN, LGALS1, PCOLCE, KRT14, FBN1, WNT7B, COL6A2, HSPA8, COL1A1, COL12A1, THBS3, H2AZ1, RPS20, LDHA, PXDN, VTN, GC, ASS1, ACO1, F5, SERPIND1, TUBB, KRT2, VCP, G6PD, HBD, MRC2, SERPINE1, LAMA2, ITGBL1, SULF2, LUM, HNRNPK, EMILIN1, ELFN2, MYH9, MFGE8, HSPG2, PRDX1, ANKHD1, SOD3, NUP160, VIM, CD9, ALDOA, PRRT3, HAPLN3, EFEMP1, MXRA5, RRAS2, LAMB2, KRT72, KRT78, MMP2, AHCY, SPARC, THBS2, HBA1, C5, DLST, TPI1, IGFBP7, HAPLN1, CLEC11A, SERPINC1, IGFBP3, MFAP4, PGK1, B4GALT5, SLC3A2, KRT1, COL1A2, RTN4, ZBTB18, GTF2E1, TTYH3
Column: mmc3.xlsx-Statistics-Unnamed_2

Genes (238): PAMR1, FBLN5, VIM, IGFBP3, EEF1A1, TPI1, AEBP1, MSN, TGFBI, DCN, ANXA2, CD44, CCDC80, TIMP2, PATJ, AHCY, ACTN1, HSPA2, G6PD, MFAP4, EEF1G, F2, CLTC, PZP, VCP, ITIH4, C5, RACK1, KRT78, NUP160, ZBTB18, P4HB, FGB, BRD9, RPS16, LOX, PTX3, CD63, PCOLCE, C3, GAPDH, LTBP2, F5, APOB, DPT, HSPA9, LOXL2, C22orf31, LAMB2, TTYH3, H3-5, EIF4A1, OLIG3, COMP, LAMP2, KRT5, B4GALT1, LTF, EDIL3, ITIH3, SOD3, TCP1, TRIM69, LRP1, ANXA6, QSOX1, TUBB4A, PXDN, ANXA1, TINAGL1, SRCAP, RPS3, A1BG, TIMP1, APOE, CCT4, POSTN, PIK3C3, AGRN, ENO1, KRT1, ASS1, RPS20, MYH9, COL11A1, LAMB1, TENM4, PAPPA, CD9, WDR33, SULF2, EMILIN1, CD81, ANXA5, HAPLN1, KRT6A, RAB10, COL12A1, HBA1, COL4A1, THBS2, H4C1, GC, ACTB, FBN2, KRT2, COL6A3, COL5A2, FBLN1, HSP90AA1, PRSS23, RHEB, TNC, ALB, APOM, CCT8, SLC4A4, NKX2-2, SERPINF2, SDCBP, SVEP1, NT5E, LAMA2, SPARC, LAMC1, MRC2, RTN4, COL5A1, LAMA5, TUBA1C, DLST, PRDX1, FAP, TUBB, FBN1, LUM, DMAP1, SERPINC1, COL6A2, COL4A2, C9, SERPINE2, C1R, HAPLN3, RPS15A, LAMA1, KRT74, HBD, IGSF8, SSC5D, C1S, NID1, MXRA5, SERPINH1, GSN, NID2, SULF1, ITGBL1, MMP2, HSPA8, PLOD1, SERPINE1, C4A, PKM, ALDOA, KRT12, KRT9, EFEMP1, DIRAS2, COL6A1, LAMA4, ANKHD1, BGN, COL3A1, XPNPEP3, SERPINF1, COL15A1, AP4M1, RAP1B, SREBF2, UBC, COL1A2, SERPING1, HSPG2, SERPIND1, PRDX6, HMCN1, ANGPTL2, KRT10, THBS1, EFEMP2, AHSG, HTRA1, CD59, GTF2E1, PDCD6IP, A2M, ACO1, HSP90AB1, KRT72, FN1, RAN, PGAM2, H2BC12, RUVBL2, YWHAQ, MYOF, GNAT1, COL16A1, ATP5F1A, H2AZ1, SLC3A2, WNT7B, LDHA, PGK1, THY1, H2AC12, GNB3, PDGFRB, FLNA, RPSA, SPATA2, VTN, RPS18, MFGE8, KRT16, CCT3, LGALS3BP, PTGFRN, ITIH2, RPLP0, THBS3, KRT14, ARPC4, AFP, B4GALT5, ELFN2, COL1A1
Column: mmc3.xlsx-HL_Vs_AF-Unnamed_2

Genes (245): THBS1, MYH9, KRT72, HSPA8, FGB, IGSF8, LAMB1, SPARC, VIM, LUM, RAB10, H2BC12, IGFBP3, PATJ, PGAM2, LAMP2, CCT4, EEF1G, WNT5A, TUBB, RPS3, RPS15A, RRAS2, ENO1, GNAT1, C9, RPS18, SOD3, PRRT3, DIRAS2, LOX, SVEP1, KRT16, DCN, WNT7B, POSTN, ATP5F1A, AHCY, SRCAP, PXDN, AP4M1, COMP, ANXA1, HSP90AA1, CCT3, GNB3, ITIH3, ARPC4, XPNPEP3, KRT1, ANXA6, ACTN1, THBS2, F2, VTN, PAPPA, EDIL3, DMAP1, APOE, SERPING1, CD81, YWHAQ, C4A, PDGFRB, PCOLCE, COL5A1, B4GALT5, CCDC80, RUVBL2, HSPA2, KRT5, AGRN, LAMA4, SDCBP, EEF2, KRT74, ACO1, MIF, PZP, EMILIN1, C3, MMP2, ACTB, COL4A1, KRT6A, CD44, HBD, HSPG2, LRP1, EEF1A1, TIMP2, ANKHD1, FBN2, KRT78, PRSS23, PTGFRN, TENM4, OLIG3, PAMR1, ANXA5, PSMD2, LAMA1, COL4A2, COL6A2, ELFN2, FN1, LOXL2, ALB, DPT, COL1A2, EFEMP2, TGFBI, TUBA1C, CCN2, HAPLN1, MSN, SERPINF2, TTYH3, RPS20, CCT6A, FBN1, PRDX6, SERPINE1, VCP, G6PD, GAPDH, HMCN1, CD9, SERPINE2, SREBF2, H3-5, NID2, SERPINH1, SLC3A2, MYOF, COL1A1, COL11A1, SERPIND1, TCP1, FBLN1, H4C1, A2M, HAPLN3, QSOX1, PDCD6IP, NKX2-2, PRDX1, SULF2, CD59, CLTC, KRT9, A1BG, RAN, CLSTN2, BRD9, LTBP2, TIMP1, MRC2, COL6A1, CLEC11A, B4GALT1, BGN, RAP1B, LGALS3BP, TRIM69, AEBP1, MXRA5, SPATA2, C1R, GAS6, NT5E, THY1, ASS1, RTN4, MFGE8, FBLN5, APOB, C5, LGALS1, HTRA1, COL3A1, RPS16, COL5A2, PLOD1, FLNA, LAMA5, H2AC12, COL15A1, ITGBL1, KRT2, AFP, FAP, CCT8, ANGPTL2, TPI1, TUBB4A, COL12A1, ALDOA, MFAP4, EFEMP1, ITIH2, SERPINF1, C1S, APOM, RACK1, IGFBP5, HNRNPK, COL6A3, LTF, RPSA, PGK1, RPLP0, EIF4A1, SERPINC1, RHEB, LAMB2, C22orf31, THBS3, PIK3C3, DLST, CD63, GSN, ANXA2, KRT10, ZBTB18, PKM, KRT14, LAMC1, IGFBP7, TNC, LAMA2, TINAGL1, SULF1, UBC, HBA1, F5, GTF2E1, COL16A1, LDHA, WDR33, SSC5D, NID1, H2AZ1, HSP90AB1, P4HB
Column: mmc3.xlsx-HL_Vs_HPL-Unnamed_2

Genes (246): COL1A2, KRT9, HSP90AA1, LDHA, TTYH3, LUM, ALB, C1R, ANXA6, EEF1A1, GSN, C1S, CD9, PRDX6, HBA1, CLTC, CD81, HSP90AB1, HSPA8, HSPA9, ANKHD1, TNC, CCN2, PRSS23, H2BC12, CD59, F2, WDR33, PSMD2, SERPINC1, LOX, FBLN5, RPS3, PCOLCE, COL12A1, CLEC11A, FLNA, LGALS3BP, COL1A1, KRT74, PDCD6IP, ACTB, LAMP2, H2AZ1, IGFBP3, WNT7B, HBD, PAMR1, SSC5D, SERPINF1, PTGFRN, COL4A2, B4GALT5, RTN4, ACTN1, CD63, GC, MFGE8, CD44, TPI1, PGAM2, HAPLN1, QSOX1, ARPC4, HSPA2, RAP1B, EDIL3, RPSA, A2M, RAB10, COL16A1, NID2, VCP, KRT10, EMILIN1, CCT3, CCT8, TRIM69, KRT14, TUBB4A, RPS20, HNRNPK, BGN, H4C1, EEF1G, SERPIND1, C4A, C3, COMP, COL15A1, COL4A1, PATJ, APOB, RRAS2, CLSTN2, ATP5F1A, LAMA5, MSN, ACO1, APOE, PRDX1, ITIH2, RPS16, LGALS1, PZP, NT5E, C5, HMCN1, VTN, TGFBI, ANXA2, PAPPA, TIMP1, CCT6A, FBN1, KRT6A, THBS2, ASS1, KRT1, HTRA1, TCP1, FAP, ENO1, COL3A1, LTBP2, GAPDH, SPARC, LAMA1, SVEP1, SRCAP, C9, RACK1, P4HB, APOM, EEF2, RPLP0, TUBB, CCDC80, PRRT3, PTX3, MYOF, PGK1, ITIH3, MYH9, RUVBL2, IGFBP5, DMAP1, IGFBP7, RHEB, AHSG, GNAT1, LTF, H2AC12, MXRA5, LAMB2, ITIH4, SREBF2, DIRAS2, KRT2, AP4M1, SERPINF2, FBN2, OLIG3, AEBP1, SERPINE2, ZBTB18, A1BG, COL6A2, LAMC1, TUBA1C, ANXA5, TIMP2, COL11A1, PLOD1, THBS1, RPS15A, COL5A1, ITGBL1, B4GALT1, POSTN, COL5A2, CCT4, NUP160, COL6A3, AHCY, IGSF8, SDCBP, EIF4A1, ALDOA, YWHAQ, RAN, LAMA2, SERPINE1, AFP, G6PD, PIK3C3, HSPG2, MMP2, KRT12, THY1, LRP1, THBS3, GNB3, EFEMP2, F5, PKM, PDGFRB, SLC4A4, FBLN1, TINAGL1, SULF1, H3-5, LAMB1, FGB, EFEMP1, GTF2E1, GAS6, MIF, DCN, LAMA4, WNT5A, LOXL2, NKX2-2, SPATA2, UBC, AGRN, KRT16, ANXA1, VIM, MFAP4, DLST, SLC3A2, PXDN, HAPLN3, KRT5, COL6A1, XPNPEP3, C22orf31, NID1, ELFN2, RPS18, BRD9, SERPINH1, KRT78, MRC2, FN1
Column: mmc3.xlsx-HPL_Vs_AF-Unnamed_2

Paper: PMC10616317
